Paper: PMC8497824 (part 1 of 4)
Source: Rummagene, which extracts columns of genes from supplementary tables. Genes are given as human symbols even where the study used another organism, and not in the table's order.

Column: fimmu-12-732511.nxml--Antibody
Caption: 6.1.2 (BD Biosciences) and/or FlowJo_V10 (Ashland, OR, U.S.A) software. Utilized antibodies are listed in **Table 3**  Utilized antibodies for flow cytometryCD117LFA-1CD14KIR2DL1/DS1KIR2DL2/DL3/DS2KIR3DL1/DS1KIR2DS4NKG2ACD16CD19DNAM-1CD3NKG2DNKp46NKp44NKp30CD34CD45CD45RANCAM1KLRD1EOMESGranzyme BInterferon-γHELIOSPerforinT-BET
Genes (14): CD14, CD19, CD226, CD34, EOMES, IKZF2, KIT, KLRD1, KLRK1, NCAM1, NCR1, NCR2, NCR3, PTPRC

Column: fimmu-12-732511.nxml--Alternative_name
Genes (14): CD14, CD19, CD226, CD34, EOMES, IKZF2, KIR2DS4, KIT, KLRC1, KLRD1, KLRK1, NCAM1, NCR3, PTPRC

Column: Table_4.xlsx-Stage_4_T-BET_vs_Ctrl-Unnamed_1
Caption: vs. 1564 and 2763 vs. 1238 genes, respectively ( Figure 3B , left panel; **Supplementary Table 4**)  Click here for additional data file
Genes (1450): ABAT, ABHD17A, ABHD17B, ABHD2, ABHD4, ABLIM1, ABRAXAS1, ACBD5, ACD, ACKR2, ACOXL, ACP6, ACTA2, ACTR1B, ACTR8, ACVR1, ACY3, ADA, ADAM19, ADAM28, ADAM8, ADAP1, ADAR, ADCY3, ADD3, ADGRE5, ADGRG1, ADGRG3, ADGRG5, ADGRL1, ADGRL2, ADRB1, ADRB2, ADSL, AFAP1L2, AFF3, AGAP3, AGBL5, AHCYL1, AHDC1, AHNAK, AHR, AHRR, AK4, AKAP13, AKAP5, AKAP8L, AKNA, AKR1C3, ALDH3B1, ALDOA, ALDOC, ALG13, ALG14, ALKAL2, ALMS1, ALOX5AP, AMPD2, AMPD3, ANKRD28, ANO10, ANP32A, ANP32B, ANP32E, ANXA1, ANXA11, ANXA9, AP1S2, AP2M1, APBB1IP, APBB2, APMAP, APOBEC3G, APOL4, APP, ARAP2, ARAP3, ARF3, ARHGAP12, ARHGAP21, ARHGAP25, ARHGAP31, ARHGAP35, ARHGEF3, ARHGEF6, ARHGEF9, ARK2C, ARRB1, ARRB2, ARRDC5, ARSA, ARSD, ASB6, ASCL2, ASPH, ASXL2, ATIC, ATL3, ATP10A, ATP11A, ATP2A3, ATP2B4, ATP6V0A1, ATP6V1B2, ATXN1, AVEN, B3GALT2, B3GNT2, B3GNT7, B3GNT8, B4GALNT1, BANP, BASP1, BCAT1, BCL11B, BCL2A1, BCL2L12, BCL7C, BEX2, BEX5, BIN3, BLVRA, BMAL1, BMF, BMP8B, BMPR2, BNC2, BNIP3, BNIP3L, BPNT1, BRI3, BRIP1, BRPF3, BSPRY, BTBD6, BTG2, BTK, BTN3A2, BUB1B, BUB3, C11orf21, C14orf119, C1orf162, C1orf198, C1orf21, C3AR1, CA5B, CAMK1D, CAMK2D, CAMK4, CAMSAP1, CAMTA2, CAP1, CAPN10, CAPN2, CAPZA2, CAPZB, CARD19, CARS1, CASP2, CASP8AP2, CASZ1, CATSPER1, CBX1, CBX5, CCDC102A, CCDC18, CCDC6, CCDC69, CCDC85C, CCDC91, CCDC92, CCL3L3, CCNC, CCNJL, CCPG1, CCR3, CCR7, CCT2, CD101, CD160, CD200R1, CD244, CD247, CD300A, CD300C, CD300LB, CD38, CD3D, CD3E, CD48, CD52, CD7, CD74, CD79A, CD84, CD8A, CD93, CD96, CD99, CDC34, CDC42BPA, CDC73, CDCP1, CDH17, CDHR1, CDK5R1, CDKN1A, CDKN2A, CDKN2B, CDKN2D, CDV3, CEBPD, CEMIP2, CENPB, CENPV, CEP126, CEP170, CEP41, CEP95, CERCAM, CERK, CERS4, CGAS, CHAF1A, CHCHD10, CHLSN, CHMP5, CHN2, CHPF, CHST11, CIB2, CIRBP, CKAP2L, CLEC2B, CLEC2D, CLMB, CLN5, CLP1, CMC1, CMKLR1, CMTM3, CNIH1, CNOT11, CNPY3, COL6A1, COLGALT2, COLQ, COPG1, COPG2, COQ6, CORO1B, COTL1, COX6A2, CPD, CPNE8, CPSF6, CPVL, CRIM1, CRTAM, CRTC3, CRY1, CRYBG3, CRYL1, CSF1, CSF2RB, CSNK1G3, CST3, CST7, CSTB, CTBP2, CTNNBIP1, CTR9, CTSH, CTSS, CTSW, CUEDC1, CUL1, CWC15, CX3CR1, CXCR2, CXCR4, CXXC5, CYB5B, CYBA, CYBB, CYLD, CYP1B1, CYS1, CYTH1, CYTL1, DAPK2, DARS1, DBF4, DBI, DBN1, DCBLD1, DDA1, DDB2, DDHD1, DDIT4, DDT, DDX11, DDX54, DDX59, DDX60, DEDD2, DENND1C, DENND2D, DENND4A, DENND4C, DENND6B, DFFA, DGAT1, DGCR8, DGKH, DHRS12, DHRS3, DHX58, DIAPH1, DMTN, DNAJB14, DNPH1, DOCK11, DOCK5, DOK3, DOK7, DONSON, DPF3, DPH5, DTX3, DTX3L, DUSP1, DUSP16, DUSP3, DUSP5, DYNLRB1, DYSF, EBPL, ECI2, EDA2R, EEF1B2, EEF2, EEIG1, EFEMP2, EFNA5, EGLN3, EGR2, EHBP1, EHD4, EI24, EIF1AX, EIF2AK2, EIF2AK3, EIF3J, ELF4, ELK3, ELOVL5, EMID1, EMILIN1, EML4, ENO1, ENO2, ENPP1, ENPP4, ENPP5, ENTPD1, EOMES, EPAS1, EPG5, EPHA1, EPS8, EPSTI1, ERBB2, ESYT1, ETF1, ETFB, ETV1, EVL, EXOC2, F2R, F2RL1, FAABTP, FADS2, FAH, FAM107B, FAM117B, FAM133B, FAM162A, FAM167A, FAM171B, FAM228B, FAM43A, FAM53B, FAM78A, FAM89A, FAS, FBL, FBN1, FBP1, FBXL5, FBXO32, FBXO6, FBXW8, FCGBP, FCGR2A, FCGR2B, FCGR2C, FCHO2, FCHSD2, FCMR, FCRL3, FCRL6, FERMT2, FEZ1, FGFBP2, FGR, FHIT, FHL1, FHL3, FKBP11, FKBP5, FLCN, FLNB, FN1, FNBP1, FNBP1L, FNIP2, FOSL2, FOXC1, FOXO1, FOXO3, FRMD4B, FSCN1, FTH1, FTL, FURIN, FUT8, FYCO1, G3BP1, GAB1, GAB3, GABARAPL1, GABPB2, GANAB, GAPDH, GAPT, GAS7, GATA3, GBE1, GBP4, GCNT4, GDF15, GEM, GIMAP4, GIMAP5, GIMAP8, GLIPR1, GLO1, GLS, GLTP, GMDS, GMPR, GMPS, GNAL, GNAQ, GNB1, GNB5, GNG2, GNL3L, GNLY, GNPDA1, GOLIM4, GPALPP1, GPAT3, GPI, GPR137B, GPR155, GPR157, GPR171, GPR18, GPR183, GPR82, GPRIN3, GPX1, GPX4, GRAMD1A, GRAMD1B, GRIK4, GRINA, GRK3, GRN, GSR, GSTP1, GTPBP8, GUSB, GYPC, GZMB, GZMH, H2AC6, H2AZ1, H3-3B, H6PD, HADH, HADHA, HDHD3, HEBP1, HELLS, HELZ2, HERC1, HERC6, HEXA, HHEX, HIF1A, HIPK2, HLA-DMA, HLA-DMB, HLA-DPA1, HLA-DPB1, HLA-DQB1, HLA-DRA, HMGA2, HMGCR, HMOX2, HNRNPA0, HNRNPA1, HNRNPA1L3, HNRNPH3, HOOK2, HOPX, HOXA10, HOXA3, HOXA5, HOXA7, HOXA9, HOXB2, HOXB3, HOXB4, HOXB5, HPCAL1, HPS1, HS3ST3B1, HSD3B7, HSPA1A, HSPA5, HSPB1, HSPD1, HTT, HVCN1, ICAM2, ICOS, ID2, ID3, IDI1, IDS, IER5, IER5L, IFIH1, IFIT5, IFITM3, IFNG, IFNGR1, IGF2BP2, IGFBP2, IGFLR1, IKZF1, IKZF2, IKZF3, IL10RA, IL12RB2, IL15RA, IL16, IL17D, IL17RA, IL18, IL18R1, IL18RAP, IL27RA, IL2RB, IL7R, ILKAP, IMPDH2, INF2, INPP4B, IPO5, IRF7, ISCU, ISG15, ISG20, ITGA2, ITGA4, ITGA5, ITGA6, ITGAD, ITGAL, ITGAV, ITGAX, ITGB1, ITGB5, ITM2B, ITPR1, ITPR2, ITPRIPL2, JAG2, JAK1, JAML, JHY, JUN, JUNB, KANK1, KCNA3, KCNJ11, KCTD3, KDELR1, KDM1A, KDM4B, KDM6B, KDSR, KHSRP, KIAA1671, KIF15, KIF16B, KIF18A, KIF21A, KIFC3, KIR2DL1, KIR2DL3, KIR2DS4, KIR3DL1, KIR3DL2, KIT, KLC1, KLF5, KLF6, KLHDC7B, KLHL17, KLHL18, KLHL21, KLHL5, KLRC1, KLRC2, KLRF2, KLRG1, LACC1, LAPTM4B, LAPTM5, LAT2, LAX1, LBH, LDB2, LDHA, LDHB, LEPROTL1, LGALS2, LGALS8, LGALS9, LGALS9B, LILRA2, LIMA1, LIMD2, LIMS1, LIN28B, LMO4, LMTK1, LONRF1, LPAR3, LPAR5, LPCAT1, LPGAT1, LPIN1, LPXN, LRFN1, LRFN3, LRIG1, LRP10, LRP12, LRPPRC, LRRC28, LRRC8D, LSM14A, LSR, LST1, LTB, LY6E, LY86, LY9, LYSMD2, LYST, LYZ, MAD1L1, MAF, MAFF, MAFG, MAGEE1, MAGT1, MAL, MALT1, MAML2, MAML3, MAP2K3, MAP2K6, MAP3K3, MAP3K5, MAP4K1, MAP4K2, MAP7, MAPK1, MAPK13, MAPRE2, MARCHF3, MARCKS, MARCKSL1, MB, MBD4, MBLAC2, MBNL1, MBOAT7, MCL1, MCM2, MCM3AP, MCM6, MCTP1, MCTS1, MCUB, MDC1, MECOM, MED12, MEF2A, MEIS1, METRNL, METTL9, MEX3D, MFGE8, MGAM, MGAT4B, MIB2, MICAL2, MIDEAS, MIF, MILR1, MIX23, MLEC, MLLT6, MMP25, MMRN1, MOSPD3, MPEG1, MPHOSPH8, MPIG6B, MPP1, MPZL2, MRC2, MRFAP1, MRPL15, MRPL17, MRPL24, MRPS26, MS4A1, MSH6, MT-ND5, MT1F, MTDH, MTF2, MTHFD1L, MTMR10, MTO1, MTR, MTREX, MVP, MX1, MXD4, MYL12A, MYL12B, MYL6B, MYO1D, MYO1E, MYO6, MYO9A, MYO9B, MZB1, N4BP1, NAALADL1, NAB2, NACC2, NAP1L1, NBL1, NCALD, NCAM1, NCF2, NCF4, NCOA7, NCOR2, NCR3, NDST1, NDUFAF6, NDUFS4, NDUFV3, NECAB3, NECTIN1, NECTIN2, NECTIN3, NEDD4L, NEDD9, NEU1, NFATC1, NFATC2, NFE2L3, NFKB2, NFKBIA, NFKBIE, NFKBIZ, NIBAN1, NICOL1, NIN, NINJ1, NINJ2, NIPA1, NIPAL2, NIPSNAP1, NISCH, NKAP, NKAPD1, NKX2-3, NMRAL1, NMUR1, NOA1, NOL10, NONO, NOP56, NOP58, NPC1, NPC2, NR1H3, NR3C1, NR4A2, NREP, NT5C3A, NUAK2, NUCB2, NUCKS1, NUCLEOLIN, NUDT16, NUDT2, NUDT3, NUP210, NUP50, OAS2, OAZ1, OAZ2, OPHN1, ORMDL3, OTULIN, OXR1, P2RX7, P2RY1, P2RY11, P2RY14, P4HA1, P4HB, PABPC1, PABPC1L, PABPC4, PACSIN1, PACSIN2, PAFAH2, PAG1, PAICS, PAK1, PAM, PAQR6, PAQR8, PARP15, PARP3, PARP9, PARVB, PAWR, PAX8, PBX1, PCBP1, PCBP4, PCDH9, PCGF2, PCNX2, PCSK5, PCSK7, PCYOX1, PDE7B, PDGFD, PDGFRB, PDIA3, PDIA5, PDK1, PDK3, PDLIM1, PDXK, PEAK1, PEAK3, PECAM1, PEDS1, PEF1, PEG10, PELI2, PFKFB3, PGD, PGK1, PGM1, PGM2L1, PHB2, PHLDA3, PHLDB1, PHLDB2, PHLPP1, PHPT1, PI4K2A, PICALM, PIEZO1, PIH1D1, PIK3AP1, PIK3CB, PIK3IP1, PIK3R1, PIK3R5, PIM2, PIM3, PITPNC1, PITPNM2, PKM, PKN3, PKP4, PLAUR, PLCB1, PLCG2, PLCL2, PLCXD2, PLD6, PLEK, PLEKHM2, PLIN2, PLIN3, PLOD3, PLP2, PLPP1, PLSCR1, PLXDC2, PLXNC1, PM20D2, PMPCA, PNN, PNPLA4, PNPT1, PNRC1, POGK, POLR1B, POLR3H, POM121, POU2F1, POU2F2, PPA1, PPAT, PPFIBP1, PPM1D, PPM1K, PPP1R15A, PPP1R16B, PPP1R9A, PPP2R2B, PRDM8, PRDX6, PREX1, PRIM1, PRKAG2, PRKAR1B, PRKCA, PRKCD, PRKCQ, PRMT2IP, PRMT7, PRNP, PROX2, PRPF39, PRPF6, PRR5L, PRRC2B, PRSS16, PRSS2, PRSS23, PRSS57, PSAP, PSAT1, PSD4, PSTPIP2, PTGER4, PTGIS, PTGS2, PTMA, PTMS, PTPN14, PTPN2, PTPN9, PTPRK, PXN, PXYLP1, PYHIN1, QSOX1, RAB11FIP1, RAB11FIP4, RAB3D, RAB3IP, RAB6B, RAB9A, RABEP2, RALGAPA2, RAP2A, RAPGEF1, RAPGEF2, RARA, RASSF2, RASSF8, RBM18, RBM26, RBM47, RBPMS2, RCOR3, RELB, RELL1, RERE, RFLNB, RFTN1, RFX5, RGS1, RGS10, RGS18, RHOB, RHOBTB3, RILPL2, RIN3, RIOX2, RITA1, RLF, RMC1, RMI2, RMND5A, RNASE2, RNASE6, RNF121, RNF125, RNF144A, RNF149, RNF166, RNF213, RNPEP, RORA, RPAP2, RPL10A, RPL13A, RPL15, RPL19, RPL22, RPL22L1, RPL23, RPL26, RPL27A, RPL3, RPL32, RPL35, RPL36, RPL37, RPL37A, RPL4, RPL41, RPL5, RPL8, RPL9, RPLP0, RPN2, RPS12, RPS13, RPS16, RPS18, RPS19, RPS2, RPS23, RPS24, RPS27L, RPS29, RPS3, RPS3A, RPS4X, RPS5, RPS6, RPS6KA2, RPS6KA3, RPS6KA5, RPS8, RRAGC, RRAS2, RRBP1, RREB1, RSAD2, RSU1, RTF1, RTN4, RTP4, RUBCN, RUNX1, RUNX2, RUVBL1, RWDD2B, RXRA, S100A11, S100A8, S100A9, S100Z, S1PR2, S1PR5, SAMD3, SAMD9L, SAMHD1, SAMSN1, SASS6, SAT1, SBF2, SCAPER, SCO2, SCRIB, SCRN1, SCYL3, SDCBP, SDF2L1, SDHA, SEC11A, SEC63, SELL, SEMA4B, SEMA4D, SEMA7A, SERBP1, SERP1, SERPINB9, SERPINE2, SERPINH1, SESN1, SESTD1, SETD7, SFXN1, SGK1, SGK3, SGO2, SGSH, SGTB, SH2D1A, SH2D1B, SH3KBP1, SHFL, SHISA5, SHISAL2A, SHMT2, SHROOM1, SIGLEC10, SIRPG, SIRT2, SIT1, SIX4, SKAP2, SKIL, SLAMF1, SLAMF6, SLAMF7, SLAMF8, SLC12A8, SLC15A4, SLC16A10, SLC16A3, SLC16A6, SLC18A2, SLC1A5, SLC23A2, SLC24A3, SLC25A20, SLC25A29, SLC25A43, SLC25A53, SLC25A6, SLC2A13, SLC2A6, SLC30A1, SLC31A2, SLC33A2, SLC35D2, SLC44A1, SLC44A2, SLC4A4, SLC50A1, SLC52A2, SLC61A1, SLC6A6, SLC7A1, SLC7A6, SLCO3A1, SMAD3, SMAP1, SMAP2, SMARCA2, SMARCAD1, SMARCC1, SMCR8, SMIM10, SMIM12, SMIM24, SMPD3, SMYD3, SNAI3, SNCA, SNN, SNRPE, SNX8, SOAT1, SOCS2, SORL1, SOX4, SP140, SPART, SPATA13, SPCS3, SPIN4, SPINK2, SPINT2, SPIRE1, SPNS1, SPNS3, SPTAN1, SPTLC2, SQOR, SQSTM1, SREBF2, SRGAP3, SRGN, SRM, SRP72, SRRM1, SRSF10, SRSF6, SSB, SSBP4, ST6GALNAC4, ST8SIA6, STAT1, STAT5A, STIP1, STK10, STK39, STN1, STS, STX11, STX17, STX3, STYK1, SUDS3, SULT1B1, SUPT3H, SUPV3L1, SURF6, SVBP, SWAP70, SYNE2, SYNE3, SYNJ2, SYTL2, SYTL3, TADA1, TAF7, TAGAP, TAGLN2, TARS1, TASL, TBC1D14, TBL1X, TBX21, TBXAS1, TCERG1, TCF4, TCF7L2, TCP1, TCTN3, TECPR2, TESPA1, TFAP4, TFEB, TGFA, TGFBR1, TGFBR2, TGFBR3, TGIF1, THBS1, THEM6, THEMIS, THEMIS2, THRA, THUMPD1, TIAM2, TIGIT, TIMM17B, TIMP2, TIPARP, TIPE1, TLCD2, TLE1, TLE4, TLR2, TMCC3, TMED3, TMEM116, TMEM123, TMEM127, TMEM134, TMEM140, TMEM147, TMEM14C, TMEM158, TMEM171, TMEM181, TMEM184B, TMEM204, TMEM214, TMEM273, TMEM60, TMEM64, TMEM71, TMEM81, TMEM87A, TMEM87B, TMT1A, TMTC4, TNF, TNFRSF10B, TNFRSF1A, TNFRSF1B, TNFSF12, TNFSF14, TNIK, TNK2, TNR, TOB1, TOLLIP, TOX, TP53I3, TP53INP1, TPI1, TRA2B, TRABD, TRAF1, TRAF3, TRAF4, TRAPPC10, TRIB2, TRIM14, TRIM22, TRIM24, TRIM37, TRIM58, TRMO, TRMT2A, TRPS1, TSC22D1, TSEN34, TSHZ3, TSNAX, TSPAN15, TSPAN18, TSPAN3, TSPAN31, TSPAN5, TST, TTC39C, TTC9, TTF1, TUG1, TXNL1, TYMP, TYROBP, UAP1L1, UBASH3A, UBASH3B, UBE2L6, UBE2Q2, UBL7, UCP2, UFL1, UGCG, ULK4, UNC119, UNG, UPP1, UQCRB, USP1, USP15, USP32, USP44, UTP3, VAMP5, VAMP8, VAT1, VAV1, VCAN, VDR, VGLL4, VPS37B, VSIR, VSTM2L, VWA5A, WARS1, WBP2, WDR35, WDR44, WDR54, WIPI1, WNT11, WWC3, XAF1, XCL2, YPEL2, ZAP70, ZBTB38, ZBTB4, ZBTB46, ZCCHC17, ZDHHC14, ZDHHC18, ZDHHC3, ZEB1, ZEB2, ZFHX3, ZFP3, ZFP36L1, ZFYVE1, ZG16B, ZMAT3, ZMIZ2, ZMYM5, ZNF280D, ZNF430, ZNF438, ZNF549, ZNF555, ZNF595, ZNF677, ZNF827, ZNRF2, ZRANB2, ZYX
